Paper: PMC9225776
Gene lists read by software from the paper's tables and supplementary files (Rummagene). Names were converted to human gene symbols, whatever the organism studied; row order is not kept.

Column: IENZ_37_2076675.nxml--Target
Genes (6): AR, BRD9, BTK, EGFR, IRAK4, STAT3
